Paper: PMC8712567
Gene lists read by software from the paper's tables and supplementary files (Rummagene). Names were converted to human gene symbols, whatever the organism studied; row order is not kept.

Column: Table_2.docx-0-id
Caption: Click here for additional data file
Genes (20): NHERF2 TUBGCP6 CRELD2 FN3K GDI1 NPRL3 CORO1B ZSWIM1 GPX4 COASY PCSK4 GOLGA7 CDC16 GPR108 ZDHHC24 ECI1 SNX12 ITPK1 ST6GALNAC4 TUBB4B

Column: Table_1.docx-0-Gene
Caption: Click here for additional data file
Genes (8): CORO1B PCSK4 ST6GALNAC4 ZSWIM1 GOLGA7 ITPK1 CDC16 NPRL3
